Paper: PMC9718733
Gene lists read by software from the paper's tables and supplementary files (Rummagene). Names were converted to human gene symbols, whatever the organism studied; row order is not kept.

Column: 41598_2022_25327_MOESM1_ESM.docx-1-Cytokine; 41598_2022_25327_MOESM1_ESM.docx-2-Cytokine
Caption: IgE antibodies play a pivotal role in propagating airway inflammation following allergen exposure3**1**  Supplementary Information
Genes (15): IL5, IL17C, TNF, IL17F, IL9, IL2, IL10, IL31, IL4, IL17A, CXCL10, CCL2, IL6, IL22, IL15
